Paper: PMC6972755 (part 3 of 3)
Gene lists read by software from the paper's tables and supplementary files (Rummagene). Names were converted to human gene symbols, whatever the organism studied; row order is not kept.

Column: 42003_2020_763_MOESM3_ESM.xlsx-Supplementary_Data_6-Supplementary_Data_6_Marker_genes_of_immune_cell_clusters_and_sub-types
Caption: first reconstructed the decidual pathway in vitro using single-cell transcriptomics. As depicted in Fig. **1**  Supplementary Data
Genes (931): A2M ABCA1 ABHD12 ABL2 ACAP1 ACBD3 ACP2 ACP5 ACSL1 ACTB ADAM17 ADAM28 ADAMTS1 ADM AFAP1L2 AGAP3 AHNAK AIF1 AKR1A1 ALAS1 ALCAM ALDH2 ALDH3B1 ALOX5AP ANAPC11 ANGEL2 ANKRD10 ANKRD13D ANP32B ANP32E ANXA4 ANXA5 AP1S2 AP2S1 APLP2 APOC1 APOE APOL1 APPL1 ARFGAP3 ARHGAP24 ARHGAP25 ARHGAP5 ARHGDIA ARHGEF10L ARID4B ARID5A ARL4C ARL6IP1 ARL6IP5 ARL8A ARL8B ARPC1B ARRB2 ASAH1 ASAP1 ASPM ATAD2 ATF3 ATF5 ATG3 ATOX1 ATP13A3 ATP1B1 ATP2A2 ATP2B1 ATP5F1B ATP5F1C ATP5MC1 ATP5ME ATP5MF ATP5PO ATP6AP1 ATP6V0B ATP6V1A ATP6V1B2 ATP6V1C1 ATP6V1F B2M B4GALT1 B4GALT5 BAG3 BANK1 BASP1 BAX BAZ1A BAZ2B BCAT1 BCL11A BCL2A1 BCL6 BEX4 BHLHE41 BID BIRC5 BLNK BRD3 BRD7 BRI3 BST2 BTG1 BUB1 C1QA C1QB C1QC C1R C1orf54 C3AR1 C4orf33 C5AR1 CACYBP CALD1 CALHM6 CALM2 CAMK1D CAMK2D CAPG CAPRIN1 CAPZB CARD16 CCAR1 CCDC28A CCDC88A CCDC88C CCL18 CCL20 CCL3 CCL5 CCN1 CCND1 CCNL1 CCR1 CCR5 CCR7 CD14 CD151 CD274 CD276 CD38 CD3E CD40 CD44 CD63 CD68 CD74 CD79A CD81 CD83 CD84 CD86 CDC37 CDK5RAP3 CDKN1A CDKN1B CEBPD CELF1 CENPF CENPU CEP135 CEP55 CERS6 CFD CFLAR CHD3 CHD7 CHI3L1 CHMP1B CHST11 CIAO2A CIAO2B CLEC4E CLIC4 CLSPN CLTC CMC2 CMSS1 CNOT6L COA6 COL1A2 COL3A1 COMMD2 COPB1 COPE COTL1 COX4I1 COX8A COXFA4L3 CPAP CPVL CREG1 CRTAM CSF2RA CSK CST3 CSTB CTNNA1 CTNND1 CTSA CTSB CTSD CTSH CTSL CTSS CTSW CTSZ CUL1 CUL3 CUX1 CXCL1 CXCL10 CXCL11 CXCL2 CXCL3 CXCL8 CXCL9 CXCR4 CXXC5 CYB5A CYB5D1 CYBA CYBB CYFIP1 CYP27A1 DAB2 DAD1 DARS1 DAXX DAZAP2 DBNL DCLRE1C DCN DDAH2 DDX17 DDX23 DDX39A DNAJA4 DNAJB1 DNAJC7 DNASE2 DR1 DRAM1 DST DTX3L DUSP1 DUSP23 DYNC1H1 EAF1 ECHDC1 EEA1 EEF1B2 EFHD2 EGR1 EGR2 EHBP1L1 EIF2S2 EIF3B EIF4E EIF4G3 EIF5A ELF1 ELOB EMP1 EMP3 ENSA ENTPD1 EPAS1 EPB41L2 EPB41L3 EPC1 EPS8 ERCC6L2 EREG ERP29 ESD ESF1 ETS1 ETS2 EZR FAM111A FAM20C FAM32A FANCI FARP1 FBP1 FCER1G FCGR2A FCGR3A FDX1 FGF18 FGL2 FILIP1L FKBP15 FKBP4 FKBP5 FMNL2 FN1 FNBP1L FNDC3B FNIP2 FOS FOSB FOXN3 FOXP1 FRA10AC1 FRMD4B FTH1 FTL FYN G0S2 GADD45A GADD45B GAPDH GATA3 GBP1 GBP2 GBP3 GBP4 GBP5 GDE1 GEM GIGYF2 GLA GLIPR1 GLMP GLRX GLTP GLUL GM2A GMFG GNLY GNPTAB GNS GOLM2 GPATCH4 GPNMB GPR183 GPX1 GPX4 GRINA GRN GSAP GSE1 GSN GSTO1 GTF2H5 GZMA GZMB H2AZ1 H4C3 HBEGF HCK HELLS HEXB HIRIP3 HLA-C HLA-DMA HLA-DMB HLA-DOA HLA-DPA1 HLA-DPB1 HLA-DQA1 HLA-DQB1 HLA-DRA HLA-DRB1 HLA-DRB5 HMGB1 HMGB2 HMGCS1 HMGXB4 HMOX1 HNRNPAB HOOK3 HOPX HPS1 HSBP1 HSP90AA1 HSP90B1 HSPA1A HSPA1B HSPA6 HSPA9 HSPB1 HSPE1 HSPH1 HTRA4 IBA57 IBTK ICAM1 ICAM4 ICOSLG ID2 IDH2 IDO1 IER2 IER3 IER5 IFI27 IFI30 IFI6 IFIH1 IFIT3 IFITM2 IFITM3 IFNGR1 IGF1 IGF2 IGFBP7 IGSF6 IL10RB IL13RA1 IL16 IL17RA IL18 IL18BP IL1B IL1RN IL2RB IL4I1 IL6R IL6ST ILF2 INHBA INIP INSIG1 IP6K2 IQGAP2 ISCU ISG15 IST1 ITGA1 ITGAD ITGAX ITGB1 ITGB2 ITM2A ITPA ITPR2 IWS1 JUN JUP KAT6B KCNK6 KDELR1 KDM4B KHSRP KIF11 KIF14 KIF1B KIF20B KLF10 KLF4 KLF6 KLRC1 KTN1 KYNU L3MBTL3 LACTB LACTB2 LAIR1 LAMB1 LAMP1 LAMP2 LAMTOR2 LAP3 LAPTM5 LARP7 LARS1 LBR LCP1 LGALS1 LGALS3 LGALS9 LGMN LILRB4 LIMS1 LITAF LMAN1 LMNA LMO4 LMO7 LRCH1 LRPAP1 LRPPRC LRRC59 LSG1 LST1 LTB LY6E LY9 LYN LYZ MACROH2A1 MADD MAFB MANBA MAP3K13 MAP3K5 MARCKS MARCO MDM2 MEF2C MFSD1 MGAT1 MGLL MGST3 MICAL1 MITF MKI67 MKRN1 MMP14 MNAT1 MNDA MOB1A MON1B MORF4L2 MPC2 MPHOSPH10 MPP1 MRAS MRPL1 MRPL18 MRPS35 MRPS5 MS4A1 MS4A6A MS4A7 MSR1 MT-ND5 MT1A MT1E MT1F MT1G MT1H MT1M MT1X MT2A MXD1 MYO1E MYOF N4BP2L1 NABP1 NAGK NAMPT NAP1L1 NARS1 NASP NBN NBPF10 NCAM1 NCAPD2 NCOA1 NDRG1 NDUFS4 NEDD9 NEU1 NFATC2IP NFIL3 NFKBIA NIPSNAP1 NKTR NOP10 NOP56 NPC1 NPC2 NPEPPS NPL NR1H3 NR4A1 NR4A2 NR4A3 NRP2 NSD2 NTAN1 NUCB2 NUCKS1 NUDT3 NUPR1 NUSAP1 OAZ2 OGFRL1 OLR1 OPTN ORAI2 OSBPL1A OSTC P2RX7 P4HA1 PA2G4 PAK1 PAK2 PARP9 PAXBP1 PBXIP1 PCF11 PDAP1 PDCD2 PDE7A PDIA3 PDIA4 PDXK PEA15 PFDN6 PFKL PGK1 PHACTR1 PHIP PHLDA1 PICALM PIK3R1 PIM3 PLA2G7 PLAUR PLEK PLEKHM2 PLEKHO1 PLIN2 PLPP1 PLXND1 PMAIP1 POLE3 POLR1F POU2F2 PPDPF PPIB PPID PPIL4 PPM1G PPP1R15A PPP1R15B PPT1 PRC1 PRCP PRDM1 PRDX1 PRDX5 PRKCH PRXL2A PSAP PSMB4 PSMB5 PSMB8 PSMB9 PSMD12 PSMD3 PTAFR PTGS2 PTN PTP4A2 PTPN1 PTPRC PTPRE PTPRJ PTTG1IP PUM3 QKI RAB10 RAB11FIP1 RAB13 RAB31 RAB3GAP1 RABGAP1 RAC1 RACK1 RALB RAN RANBP1 RAPGEF2 RASGEF1B RASSF2 RASSF4 RBBP8 RBM25 RBM39 RBM47 RBX1 RCAN1 RDH11 RDX REEP5 REL RGS10 RGS2 RHOB RILPL2 RIPK2 RNASE1 RNASEH2C RNASET2 RNF114 RNF13 RNF145 RNF181 RNF19A ROCK1 ROMO1 RORA RPF1 RPL11 RPL26 RPL28 RPL30 RPL31 RPL37A RPL38 RPL7A RPLP0 RPS13 RPS14 RPS16 RPS24 RPS27L RPS3 RPS4X RPS6 RPS8 RRAGD RRM1 RTF1 RTN4 RUBCNL RUFY3 RUNX1 RYBP S100A10 S100A11 S100A4 S100A6 S100A9 SAMHD1 SAMSN1 SAP18 SAT1 SAV1 SCAPER SCARB2 SCD SCP2 SCPEP1 SDC4 SDCBP SELPLG SEMA4A SEMA7A SEPHS2 SEPTIN11 SERPINA1 SERPINB1 SERPINE1 SERPING1 SESN3 SFXN3 SGK1 SH3BGRL SH3BP5 SHOC2 SHTN1 SIRPA SKAP2 SLAMF7 SLC17A5 SLC20A1 SLC25A36 SLC25A6 SLC2A5 SLC31A2 SLC4A1AP SLFN13 SMAP2 SMARCA4 SMC2 SMC4 SMG7 SNRPD2 SNX10 SNX29 SNX3 SNX9 SOD2 SOX4 SP110 SPARC SPARCL1 SPART SPATS2 SPDL1 SPP1 SPTBN1 SPTSSA SPTY2D1 SQSTM1 SREK1 SRGAP3 SRP72 SRRT SSR2 ST3GAL6 STAT1 STAT6 STK4 STMN1 STMP1 STOM STRN STX12 STX4 STX7 SUCLG1 SUDS3 SYNGR2 TAB2 TAGAP TAGLN2 TALDO1 TASL TASOR2 TCEAL4 TCF4 TCHH TCN2 TET2 TFEC TFRC TGFBI TGFBR2 TGM2 THRAP3 TIA1 TIMP1 TIMP2 TIMP3 TLK1 TLN1 TM9SF2 TMA16 TMBIM1 TMED10 TMED9 TMEM230 TMEM258 TMPO TMSB10 TNF TNFAIP2 TNFRSF13B TNFRSF14 TNFRSF1B TNFSF13B TNFSF15 TNS1 TOMM20 TOMM7 TOP1 TOP2A TOPBP1 TOX4 TPM1 TPM4 TPP1 TPT1 TPX2 TRAF5 TREM2 TRIB1 TSC22D1 TSC22D2 TSLIG3B TSPAN14 TSPAN4 TSPAN5 TSPO TTC1 TUBA1A TUBA1B TUBA1C TUBB TUBB4B TUFM TUT4 TXN TXNIP TYMP UBA52 UBAP2 UBASH3B UBB UBE2L6 UBXN1 UPF3A UPP1 USP11 UTP3 UVRAG VAMP5 VAMP8 VCAN VCL VEGFA VIM VMP1 VPS35 WARS1 WBP4 WDFY1 WIPF1 WRNIP1 WSB1 WTAP XAF1 XBP1 XPO1 YARS1 YBX3 YPEL3 YWHAE YWHAG YWHAH YWHAQ ZBTB10 ZC3H11A ZC3H12A ZC3H15 ZCCHC2 ZEB1 ZFHX3 ZFP36L2 ZNF106 ZNF267 ZNF90 ZNFX1 ZNHIT6 ZYX

Column: 42003_2020_763_MOESM3_ESM.xlsx-Supplementary_Data_7-Supplementary_Data_7_DEG_in_LH8_vs_LH10_EnSCs
Caption: first reconstructed the decidual pathway in vitro using single-cell transcriptomics. As depicted in Fig. **1**  Supplementary Data
Genes (500): AASDHPPT ABL2 ACTA2 ACTB ACTL6A ADAMTS15 ADAMTS5 ADAMTS8 ADM AGGF1 AHNAK AIMP1 AKAP12 ALKBH2 ANAPC11 ANAPC13 ANP32A ANP32B ANXA1 APOD APOE ARID5B ARPC2 ATF4 ATP13A3 ATP5F1C ATP5IF1 ATP5MC1 ATP5MC3 ATP5MJ ATP5PF B2M BABAM1 BCAS1 BDP1 BEX3 BHLHE40 BOD1L1 BRD2 BRIX1 BTBD3 BTG1 BTG2 BUD31 C11orf58 C11orf96 C1QBP C1R C5orf24 CALD1 CALM2 CAVIN1 CBX3 CCDC66 CCDC82 CCT6A CCT7 CD44 CD63 CD81 CDKN1A CEBPZ CEP290 CFAP97 CFD CHD1 CHD2 CHD3 CHMP4B CIAO2B CIB1 CKAP4 CLIC1 CMBL CMSS1 COA6 COL15A1 COL1A1 COL3A1 COL5A2 COL6A1 COL6A2 COPB1 COX6B1 COX6C COX7A2 COX7C CREBRF CRISPLD2 CSTB CTNNB1 CWC15 CXCL12 CXCL8 CYB5D1 CYP1B1 DBI DDX24 DDX3X DIS3 DKC1 DNAJB1 DNAJC3 DNTTIP2 DPM2 DPY30 DSTN DUSP5 DYNLT1 EBNA1BP2 EEF1A1 EEF2 EFEMP1 EFNB2 EGR2 EGR3 EHD1 EIF4G2 EIF5B ELOC EMP1 ENPP1 ENY2 EPB41L3 EPRS1 ERRFI1 ESF1 ETF1 ETS2 EVL EZR FAM193B FAM216A FAXDC2 FBLN1 FGFR1 FILIP1L FKBP3 FOSB FTH1 GABARAPL1 GADD45A GADD45GIP1 GARNL3 GCC2 GEM GFPT2 GORASP2 GPATCH4 GPRC5A GSDME GSN GTF2A2 GTF3C6 GTPBP4 GUK1 H4C3 H6PD HBEGF HEXIM1 HLA-C HNRNPH1 HNRNPL HNRNPR HPF1 HSBP1 HSD17B12 HSP90AA1 HSPA1A HSPA1B HSPE1 HSPG2 HSPH1 ICAM1 ID3 ID4 IER2 IER3 IFI16 IFRD1 IFT74 IFT81 IGF2 IGFBP5 IGFBP7 IKBIP IL6 IL6ST IMP3 INPP4B IRF1 IRF2BP2 IRS2 ISCU ITGB8 ITM2B JUNB JUND KDM6B KIAA1586 KIF1B KLF10 KLF4 KLF6 KLF9 KLHL24 KRT10 LAMA4 LARP7 LDHB LEO1 LMNA LRFN4 LRRC59 LSM6 LSMEM1 LTN1 LUC7L3 MAFB MAFF MANF MAP3K2 MAP3K8 MAP7D1 MAP7D3 MAPK6 MARCHF7 METAP2 MGP MGST1 MIDEAS MIDN MLEC MLH3 MLXIP MMP14 MPHOSPH10 MRFAP1L1 MRNIP MRPL13 MRPL16 MRPL22 MRPL51 MRPL57 MRPS18C MRPS21 MT-CO1 MT-CYB MT-ND1 MT-ND4 MT-ND5 MT-ND6 MYADM MYC MYDGF MYL12A MYL6 MYLIP MYO1C N4BP2L2 NAMPT NARS1 NBPF1 NCOA4 NDUFA1 NDUFA12 NDUFA6 NDUFA8 NDUFAF2 NDUFAF3 NDUFB2 NDUFB6 NEDD8 NEU1 NFAT5 NFKB1 NFYB NIFK NOC3L NOL7 NOL8 NOP58 NR4A1 NR4A2 NUDCD2 NUDT5 NUMA1 NUP153 OST4 OSTC PA2G4 PABPC1 PAIP2 PAK1IP1 PARM1 PCED1A PDAP1 PDCD4 PDCD5 PDGFRA PDHB PFDN2 PFKFB3 PHLDA1 PIBF1 PIK3R1 PIM1 PIN4 PLA2G2A PLAT PLAUR PLK2 PLK3 PMEPA1 PNN PNRC1 POLG2 POLR2F POLR2K POMP PPIB PPID PPP1R10 PPP1R14A PPP1R15A PPP1R7 PRMT2 PRP4K PRPF19 PRPF40A PRPSAP2 PSMA3 PSMA4 PSMA7 PSMB6 PSMB9 PSMC5 PSMD10 PSMD14 PTBP1 PTGDS RAB2A RAD50 RAI14 RBBP7 RBIS RBL2 RBM27 RBM6 RBX1 REL REXO2 RHOB RIN2 RND3 ROMO1 RPF2 RPL29 RPL34 RPL36 RPL41 RPL9 RPLP2 RPS14 RPS16 RPS2 RPS3 RPS5 RPS6 RRP1B RRS1 RSL1D1 RSRC1 RTN4 SAFB SCAF11 SCARA5 SDAD1 SDCBP SDHB SEC61B SELENOF SELENOP SEMA4A SEPTIN11 SEPTIN7 SERF2 SERPING1 SF1 SF3B6 SHC1 SIK1 SIRAL2 SIRT1 SLC25A37 SLC2A3 SLC38A2 SLC3A2 SLF2 SLIRP SMAD7 SMARCE1 SMTN SNF8 SNRPB2 SNRPC SNRPD1 SNRPD2 SNX6 SOD2 SPTAN1 SPTSSA SQSTM1 SRI SRP14 SRP9 SRSF5 SSB SSRP1 SUMO2 SUPT20H TAF7 TAFA5 TAOK1 TARS1 TAX1BP1 TBCB TCEAL1 TCEAL8 TGFBI TGS1 THBS1 TIMM13 TLE4 TMEM147 TMEM258 TMEM43 TMSB4X TMT1A TNFAIP2 TNFAIP3 TOP1 TPM4 TPR TRIB1 TRMT10C TRMT112 TRMT13 TSC22D2 TSHZ2 TSR1 TTC1 TTC14 TUBA1A TUG1 TWIST1 TXNIP UBB UBC UBE2L6 UBE2V2 UBL5 UFL1 UQCR10 UQCRB UQCRQ USP16 USP8 UTP11 UTP23 UTP3 VPS25 WDR43 WEE1 WTAP XPA XRCC5 XRN2 YAP1 YTHDC1 YWHAZ ZBED5 ZBTB2 ZBTB21 ZC3H12A ZC3H15 ZC3HAV1 ZCCHC17 ZFAND5 ZFC3H1 ZFP36 ZFP36L2 ZNF22 ZNF248 ZNF33A ZNF83 ZNF90 ZNHIT6 ZRANB2 ZYX

Column: 42003_2020_763_MOESM3_ESM.xlsx-Supplementary_Data_8-Supplementary_Data_8_DEG_in_SCARA5enriched_DIO2reduced_EnSC_vs_SCARA5reduced_DIO2enriched_EnSC_in_vivo
Caption: first reconstructed the decidual pathway in vitro using single-cell transcriptomics. As depicted in Fig. **1**  Supplementary Data
Genes (99): ACTB ACTG1 ADCY1 ADD3 ATF3 ATP5F1E BTG2 C11orf96 CCNI CCNL1 CEBPB COL1A1 COL1A2 COL4A2 CSRNP1 DDX5 DUSP1 EEF2 EGR1 EGR3 EIF1 EIF5B EMP1 FBLN2 FOS FOSB FSTL1 FTH1 GADD45B HSP90B1 HSPA1A HSPA1B HSPA5 HSPA6 HSPB1 HSPD1 HSPE1 IER2 IER3 IGFBP2 IRF2BP2 JUN KLF10 KLF4 KLF9 LDLR MAOB MCL1 MIDN MT-CO1 MT-CO2 MYADM NDRG1 NDUFA13 NFKBIA NFKBIZ NME3 NR2F1 NR4A1 PA2G4 PABPC1 PCED1A PDIA3 PIM1 PLPP1 PLPP3 PNRC1 PPIB PPP1R10 PPP1R15A PPP1R15B PTMA PTMS RACK1 REV3L RGS2 RPL10A RPL13A RPL18 RPL32 RPL41 RPL9 RPS12 RPS2 RPS28 RPS4X RPS5 SERF2 SERPINF1 SERPING1 SOCS3 SOD2 SRP14 TMBIM6 TMSB4X TNFAIP2 TNFAIP3 WWTR1 ZFP36
